Paper: PMC12444800
Source: Rummagene, which extracts columns of genes from supplementary tables. Genes are given as human symbols even where the study used another organism, and not in the table's order.

Column: REP-24-0402.nxml-Table_1-Gene_symbol
Genes (19): ATP2B1, ATP2B2, BAMBI, CATSPER2, CATSPERG, CLMP, CMTM6, DAZL, DCSTAMP, GHITM, MAGI2, MTO1, NADK2, P4HTM, PCK2, PDCD1, PLB1, SMOX, SPATA2L
